Source: Rummagene, which extracts columns of genes from supplementary tables. Genes are given as human symbols even where the study used another organism, and not in the table's order.

Genes (803): ABCA5, ABHD4, ABHD5, ABTB2, ACAP3, ACD, ACO1, ACO2, ACVR2B, ADAM12, ADAM19, ADAMTS1, ADARB1, ADGRL1, ADORA2B, AGAP1, AGAP3, AGO2, AHNAK2, AHRR, AKAP12, AKR1B1, ALDH1A3, ALKBH2, ALPK2, ALS2CL, ALYREF, AMD1, AMH, AMPD3, ANGPTL4, ANKLE2, ANKRD1, ANKRD13B, ANKRD13C, ANKRD33B, ANKRD39, ANO6, ANXA8, ANXA8L1, APBB2, AREG, ARHGEF39, ARID5B, ARMC9, ARNT2, ARSD, ASS1, ATAD2, ATP13A3, ATP2B1, ATP9A, ATXN1, B2M, B3GNT5, B4GALT5, BAK1, BBC3, BCAR1, BCL2A1, BDKRB2, BIN1, BIRC5, BNC1, BRCA1, BTG2, BTN3A1, C1QTNF1, C2CD2, C6orf62, CA12, CAB39, CACNA1S, CADM1, CALR, CAMKK1, CAPN15, CAPN8, CARHSP1, CASP1, CASP2, CASP7, CAVIN2, CAVIN3, CBX2, CCDC102B, CCDC71L, CCDC85C, CCDC9B, CCL2, CCL20, CCL3, CCN2, CCNA2, CCNE1, CCZ1, CD109, CD24, CD44, CD55, CD59, CD7, CD83, CDC20, CDC42EP1, CDC45, CDCA7, CDH11, CDK15, CDKN1A, CDT1, CEBPB, CELF1, CEMIP, CEP135, CFAP251, CFB, CFLAR, CGB5, CH25H, CHAF1A, CHAF1B, CHI3L1, CHST3, CIITA, CITED2, CKAP2L, CKMT1B, CLASP1, CLDND1, CLIC4, CLIP2, CNFN, CNKSR3, CNOT12, CNOT4, COL1A1, COL4A1, COL8A1, COX6C, CPA4, CPEB4, CPNE1, CREB3L1, CREB3L2, CRIP2, CSAG2, CSAG3, CSF1, CSF2, CTDSP1, CTSC, CXCL11, CXCL8, CYP1A1, CYP1B1, CYTH1, DAZAP2, DCAF15, DCBLD1, DDX11, DDX3X, DDX60, DEAF1, DENND2A, DENND3, DENND5A, DHCR24, DIDO1, DIO2, DIS3L, DIXDC1, DKK1, DLC1, DLX1, DMRTA1, DNAJA1, DNAJB6, DNM1L, DOCK5, DOCK9, DOT1L, DPYSL2, DRAM1, DSEL, DSN1, DUSP16, DYNLL2, E2F1, E2F2, E2F7, E2F8, ECE1, EEF1A1, EFNA1, EFR3B, EGFR, EGR2, EHBP1L1, EHD1, EHF, EIF4E2, ELF4, ELL2, ELOVL7, EMILIN1, ENC1, ENPP2, ENTPD3, ENTPD6, EPHA2, EPHB2, EPHB4, EPS8L2, ERCC2, ERCC6, EREG, ERF, ESM1, ETV6, EVC, EXOC3, EXOSC4, EXT1, F3, FAF2, FAH, FAM107B, FAM120B, FAM167A, FAM219B, FASN, FBXO38, FBXO43, FCMR, FEM1C, FHIP1A, FHOD1, FOS, FOXA3, FOXC2, FOXF1, FOXF2, FOXP4, FPGT, FSTL3, GADD45B, GALNT10, GANAB, GAS2L1, GATA6, GBP1, GBP2, GBP3, GCH1, GEMIN5, GFOD1, GFPT2, GJD3, GLIS1, GMNN, GNAI1, GNG12, GNL1, GOLGA8B, GPR39, GPR68, GPR87, GPRC5A, GPRC5B, GRK6, GSE1, GULP1, HACD3, HAGHL, HAS3, HCCS, HDGF, HECW2, HERPUD1, HES7, HIBADH, HIPK2, HIVEP2, HLA-A, HLA-B, HLA-E, HMGN5, HMOX1, HNRNPC, HNRNPLL, HOXC13, HS3ST3A1, HSD11B1, HSP90B1, HSPA1A, HSPA5, ICAM1, ICAM4, ID1, ID2, ID3, IER2, IER3, IER5L, IFNAR1, IFNAR2, IFNGR2, IGF1R, IGFBP3, IGFN1, IGSF11, IL18, IL1A, IL1B, IL20, IL24, IL32, IL36G, IL6, IL6R, INAVA, INHBA, INSIG1, IQGAP2, IRAK2, IRF1, IRGQ, IRS1, ITGA11, ITGB8, JADE2, JARID2, JUN, JUND, JUP, KANK1, KCNJ15, KCTD10, KCTD12, KCTD15, KCTD18, KCTD9, KEAP1, KHNYN, KIAA1217, KIAA1671, KIF18B, KIF20A, KITLG, KLF10, KLF13, KLF16, KLF4, KLF6, KLF9, KLHL5, KLHL9, KMT5A, KRT8, KRT80, KSR1, LACC1, LAMB3, LAMC2, LCP1, LFNG, LGALS3, LHFPL6, LHX4, LIF, LIMA1, LMBR1, LMNB1, LMO4, LOXL2, LPIN1, LRIG1, LRP12, LRRC8B, LRRK1, LTBP2, LUM, LY6K, MACF1, MAFG, MAMDC4, MAN2B2, MAP1A, MAP2K2, MAP2K3, MAP3K2, MAP4K1, MAP4K4, MARS2, MAST4, MAT2A, MCM10, MCM5, MCM6, MEAK7, MED22, MEF2A, MEFV, MEGF6, MEX3B, MGAT2, MKI67, MLXIP, MMP14, MN1, MOB1A, MOB3C, MON1A, MORC3, MPV17L2, MRGPRX3, MRPL12, MRPS24, MRTFA, MSANTD3, MSC, MSH6, MSN, MTFR1, MTSS2, MUTYH, MVK, MYADM, MYC, MYH9, MYO10, MYO1B, MYOF, NAPRT, NAV1, NAV3, NBPF11, NCEH1, NCOA3, NCOA7, NCOR2, NDRG1, NEDD4L, NEDD9, NFE2L2, NFE2L3, NFIC, NFIL3, NFKB1, NFKB2, NFKBIA, NFKBIE, NFKBIZ, NGF, NHS, NINJ1, NKD2, NLRP3, NOCT, NOP56, NPAS2, NPIPB4, NQO1, NR2F1, NR2F6, NR3C1, NRG1, NSF, NT5DC2, NUAK2, NUCB1, ODC1, OLR1, OPTN, OR2L2, ORC6, OSBPL3, P4HA2, PANX1, PAPPA, PAQR4, PARD6A, PAWR, PAX8, PCM1, PDGFA, PDP1, PDPN, PECAM1, PELI1, PGBD5, PGM2L1, PHLDB1, PIGB, PIK3CD, PIK3R5, PIM3, PIMREG, PITX1, PJA2, PKMYT1, PKP1, PLA2G4A, PLAU, PLCB4, PLD1, PLEKHA2, PLEKHA6, PLEKHA7, PLEKHG3, PLEKHG4B, PLEKHN1, PLPP3, PLPP6, PLXNA2, PMAIP1, PMEPA1, PNPLA8, PNRC1, PODXL, POLE3, POLK, POLR1G, POLR1H, POLR2A, POLR3H, PPARD, PPIF, PPP1R10, PPP1R13L, PPP1R15A, PPP1R18, PPP1R3B, PPP3CA, PPP4R4, PRKAR2A, PRKCA, PRMT7, PRNP, PRPSAP2, PRSS23, PSD4, PSMA1, PSMD10, PSME1, PTGS2, PTK2B, PTPRE, PTPRK, PTPRM, PTPRO, PTX3, PXK, PXN, PYGB, RAB32, RAB38, RAB5B, RAB6A, RAB7B, RAB9A, RABGAP1, RANGAP1, RAP2B, RASAL2, RBM14, RBM47, RELB, REP15, RGL1, RHOB, RHOBTB2, RHOBTB3, RILP, RIN2, RIPK2, RNF144B, RNF168, RNF19B, ROR1, RPL27A, RPL36, RPL37, RPS19BP1, RPS27, RPTOR, RRP7A, RTKN2, RUNDC3B, RUNX2, RUSC2, S1PR1, SAMD1, SAMD11, SAMD4A, SAT1, SAV1, SCG5, SCN1A, SCNN1A, SDCBP, SDF2, SEC14L1, SEC22B, SEC23B, SEC24D, SEC61G, SECISBP2L, SECTM1, SELE, SEMA3F, SERPINA1, SERPINB2, SERPINE2, SERTAD2, SERTAD4, SETD5, SGMS1, SGPP2, SH2B3, SH3KBP1, SH3TC1, SHISA2, SHISAL1, SIPA1L2, SIPA1L3, SIX5, SKI, SKIL, SLC10A3, SLC11A2, SLC16A13, SLC16A6, SLC22A4, SLC25A20, SLC25A24, SLC25A37, SLC25A39, SLC26A1, SLC26A2, SLC2A1, SLC2A6, SLC31A2, SLC35F2, SLC36A4, SLC39A14, SLC39A9, SLC45A3, SLC52A3, SLC66A3, SLC7A2, SLC7A5, SLC8B1, SLC9A9, SMAD2, SMAD3, SMAD6, SMCR8, SMOC1, SNAI2, SNPH, SNX29, SNX9, SOX12, SP3, SPCS3, SPDL1, SPEG, SPEN, SPHK1, SPOCD1, SPOCK1, SPPL2A, SPRING1, SPRYD3, SPSB1, SPTBN5, SQOR, SQSTM1, SRGAP2, SRGN, SSH1, ST3GAL4, ST6GALNAC6, STARD13, STAT5A, STC1, STC2, STK38L, STX1A, SUSD2, SYDE2, SYNE2, SYNJ2, TAB3, TANK, TAP1, TAPBP, TAS2R3, TBC1D19, TBC1D2, TBC1D25, TBC1D3D, TBC1D8, TBPL1, TBX18, TCHP, TCP11L2, TES, TFAP2A, TGFB2, TGM2, THOC3, THRA, THRAP3, TICAM1, TIFA, TIPARP, TLE3, TLR2, TMEM156, TMEM184B, TMEM200A, TMEM201, TMPRSS15, TMUB1, TNF, TNFAIP1, TNFAIP2, TNFAIP3, TNFAIP6, TNFAIP8, TNFRSF10B, TNFRSF12A, TNFRSF9, TNIP1, TNK2, TOE1, TONSL, TOX2, TP53BP2, TPM1, TPM4, TPRA1, TRAF1, TRIB3, TRIM25, TRIM56, TRIM8, TRIO, TRMT11, TSC22D1, TSHZ3, TTPA, TUBA4A, TUFT1, TWIST1, TXNRD1, UBE2T, UBE2Z, UBTF, UGCG, UHRF1, UNG, UPP1, USF1, USP43, UXS1, VAT1, VDR, VGLL3, VIPR1, WBP2, WDR11, WDR17, WDR37, WNT3, WNT5A, WNT7B, WTAP, XRCC3, YIPF5, YJEFN3, YPEL2, ZBTB18, ZBTB47, ZBTB7B, ZC3HAV1, ZFHX3, ZFP69, ZFP91, ZMIZ1, ZNF24, ZNF367, ZNF395, ZNF436, ZNF469, ZNF488, ZNF616, ZNF791, ZNFX1, ZNG1F
Column: Table1.xlsx-Table_S2-Table_S2_Differentially_expressed_genes_in_F_nucleatum_infected_H376_cells_compared_to_uninfected_cells_identified_using_DeSeq2_p_0_05

Genes (808): ABCA5, ABHD4, ABHD5, ABTB2, ACAP3, ACD, ACO1, ACO2, ACVR2B, ADAM12, ADAM19, ADAMTS1, ADARB1, ADGRL1, ADORA2B, AGAP1, AGAP3, AGO2, AHNAK2, AHRR, AKAP12, AKR1B1, ALDH1A3, ALKBH2, ALPK2, ALS2CL, ALYREF, AMD1, AMH, AMPD3, ANGPTL4, ANKLE2, ANKRD1, ANKRD13B, ANKRD13C, ANKRD33B, ANKRD39, ANO6, ANXA8, ANXA8L1, APBB2, AREG, ARHGEF39, ARID5B, ARMC9, ARNT2, ARSD, ASS1, ATAD2, ATP13A3, ATP2B1, ATP9A, ATXN1, B2M, B3GNT5, B4GALT5, BAK1, BBC3, BCAR1, BCL2A1, BDKRB2, BIN1, BIRC5, BNC1, BRCA1, BTG2, BTN3A1, C1QTNF1, C2CD2, C6orf62, CA12, CAB39, CACNA1S, CADM1, CALR, CAMKK1, CAPN15, CAPN8, CARHSP1, CASP1, CASP2, CASP7, CAVIN2, CAVIN3, CBX2, CCDC102B, CCDC71L, CCDC85C, CCDC9B, CCL2, CCL20, CCL3, CCN2, CCNA2, CCNE1, CCZ1, CD109, CD24, CD44, CD55, CD59, CD7, CD83, CDC20, CDC42EP1, CDC45, CDCA7, CDH11, CDK15, CDKN1A, CDT1, CEBPB, CELF1, CEMIP, CEP135, CFAP251, CFB, CFLAR, CGB5, CH25H, CHAF1A, CHAF1B, CHI3L1, CHST3, CIITA, CITED2, CKAP2L, CKMT1B, CLASP1, CLDND1, CLIC4, CLIP2, CNFN, CNKSR3, CNOT12, CNOT4, COL1A1, COL4A1, COL8A1, COX6C, CPA4, CPEB4, CPNE1, CREB3L1, CREB3L2, CRIP2, CSAG2, CSAG3, CSF1, CSF2, CTDSP1, CTSC, CXCL11, CXCL8, CYP1A1, CYP1B1, CYTH1, DAZAP2, DCAF15, DCBLD1, DDX11, DDX3X, DDX60, DEAF1, DENND2A, DENND3, DENND5A, DHCR24, DIDO1, DIO2, DIS3L, DIXDC1, DKK1, DLC1, DLX1, DMRTA1, DNAJA1, DNAJB6, DNM1L, DOCK5, DOCK9, DOT1L, DPYSL2, DRAM1, DSEL, DSN1, DUSP16, DYNLL2, E2F1, E2F2, E2F7, E2F8, ECE1, EEF1A1, EFNA1, EFR3B, EGFR, EGR2, EHBP1L1, EHD1, EHF, EIF4E2, ELF4, ELL2, ELOVL7, EMILIN1, ENC1, ENPP2, ENTPD3, ENTPD6, EPHA2, EPHB2, EPHB4, EPS8L2, ERCC2, ERCC6, EREG, ERF, ESM1, ETV6, EVC, EXOC3, EXOSC4, EXT1, F3, FAF2, FAH, FAM107B, FAM120B, FAM167A, FAM219B, FASN, FBXO38, FBXO43, FCMR, FEM1C, FHIP1A, FHOD1, FOS, FOXA3, FOXC2, FOXF1, FOXF2, FOXP4, FPGT, FSTL3, GADD45B, GALNT10, GANAB, GAS2L1, GATA6, GBP1, GBP2, GBP3, GCH1, GEMIN5, GFOD1, GFPT2, GJD3, GLIS1, GMNN, GNAI1, GNG12, GNL1, GOLGA8B, GPR39, GPR68, GPR87, GPRC5A, GPRC5B, GRK6, GSE1, GULP1, HACD3, HAGHL, HAS3, HCCS, HDGF, HECW2, HERPUD1, HES7, HIBADH, HIPK2, HIVEP2, HLA-A, HLA-B, HLA-E, HMGN5, HMOX1, HNRNPC, HNRNPLL, HOXC13, HS3ST3A1, HSD11B1, HSP90B1, HSPA1A, HSPA5, ICAM1, ICAM4, ID1, ID2, ID3, IER2, IER3, IER5L, IFNAR1, IFNAR2, IFNGR2, IGF1R, IGFBP3, IGFN1, IGSF11, IL18, IL1A, IL1B, IL20, IL24, IL32, IL36G, IL6, IL6R, INAVA, INHBA, INSIG1, IQGAP2, IRAK2, IRF1, IRGQ, IRS1, ITGA11, ITGB8, JADE2, JARID2, JUN, JUND, JUP, KANK1, KCNJ15, KCTD10, KCTD12, KCTD15, KCTD18, KCTD9, KEAP1, KHNYN, KIAA1217, KIAA1671, KIF18B, KIF20A, KITLG, KLF10, KLF13, KLF16, KLF4, KLF6, KLF9, KLHL5, KLHL9, KMT5A, KRT8, KRT80, KSR1, LACC1, LAMB3, LAMC2, LCP1, LFNG, LGALS3, LHFPL6, LHX4, LIF, LIMA1, LMBR1, LMNB1, LMO4, LOXL2, LPIN1, LRIG1, LRP12, LRRC8B, LRRK1, LTBP2, LUM, LY6K, MACF1, MAFG, MAMDC4, MAN2B2, MAP1A, MAP2K2, MAP2K3, MAP3K2, MAP4K1, MAP4K4, MARS2, MAST4, MAT2A, MCM10, MCM5, MCM6, MEAK7, MED22, MEF2A, MEFV, MEGF6, MEX3B, MGAT2, MKI67, MLXIP, MMP14, MN1, MOB1A, MOB3C, MON1A, MORC3, MPV17L2, MRGPRX3, MRPL12, MRPS24, MRTFA, MSANTD3, MSC, MSH6, MSN, MT-ATP6, MT-ND1, MT-ND2, MT-ND6, MTFR1, MTSS2, MUTYH, MVK, MYADM, MYC, MYH9, MYO10, MYO1B, MYOF, NAPRT, NAV1, NAV3, NBPF11, NCEH1, NCOA3, NCOA7, NCOR2, NDRG1, NEDD4L, NEDD9, NFE2L2, NFE2L3, NFIC, NFIL3, NFKB1, NFKB2, NFKBIA, NFKBIE, NFKBIZ, NGF, NHS, NINJ1, NKD2, NLRP3, NOCT, NOP56, NPAS2, NPIPB4, NQO1, NR2F1, NR2F6, NR3C1, NRG1, NSF, NT5DC2, NUAK2, NUCB1, ODC1, OLR1, OPTN, OR2L2, ORC6, OSBPL3, P4HA2, PANX1, PAPPA, PAQR4, PARD6A, PAWR, PAX8, PCM1, PDGFA, PDP1, PDPN, PECAM1, PELI1, PGBD5, PGM2L1, PHLDB1, PIGB, PIK3CD, PIK3R5, PIM3, PIMREG, PITX1, PJA2, PKMYT1, PKP1, PLA2G4A, PLAU, PLCB4, PLD1, PLEKHA2, PLEKHA6, PLEKHA7, PLEKHG3, PLEKHG4B, PLEKHN1, PLPP3, PLPP6, PLXNA2, PMAIP1, PMEPA1, PNPLA8, PNRC1, PODXL, POLE3, POLK, POLR1G, POLR1H, POLR2A, POLR3H, PPARD, PPIF, PPP1R10, PPP1R13L, PPP1R15A, PPP1R18, PPP1R3B, PPP3CA, PPP4R4, PRKAR2A, PRKCA, PRMT7, PRNP, PRPSAP2, PRSS23, PSD4, PSMA1, PSMD10, PSME1, PTGS2, PTK2B, PTPRE, PTPRK, PTPRM, PTPRO, PTX3, PXK, PXN, PYGB, RAB32, RAB38, RAB5B, RAB6A, RAB7B, RAB9A, RABGAP1, RANGAP1, RAP2B, RASAL2, RBM14, RBM47, RELB, REP15, RGL1, RHOB, RHOBTB2, RHOBTB3, RILP, RIN2, RIPK2, RNF144B, RNF168, RNF19B, ROR1, RPL27A, RPL36, RPL37, RPS19BP1, RPS27, RPTOR, RRP7A, RTKN2, RUNDC3B, RUNX2, RUSC2, S1PR1, SAMD1, SAMD11, SAMD4A, SAT1, SAV1, SCG5, SCN1A, SCNN1A, SDCBP, SDF2, SEC14L1, SEC22B, SEC23B, SEC24D, SEC61G, SECISBP2L, SECTM1, SELE, SEMA3F, SERPINA1, SERPINB2, SERPINE2, SERTAD2, SERTAD4, SETD5, SGMS1, SGPP2, SH2B3, SH3KBP1, SH3TC1, SHISA2, SHISAL1, SIPA1L2, SIPA1L3, SIX5, SKI, SKIL, SLC10A3, SLC11A2, SLC16A13, SLC16A6, SLC22A4, SLC25A20, SLC25A24, SLC25A37, SLC25A39, SLC26A1, SLC26A2, SLC2A1, SLC2A6, SLC31A2, SLC35F2, SLC36A4, SLC39A14, SLC39A9, SLC45A3, SLC52A3, SLC66A3, SLC7A2, SLC7A5, SLC8B1, SLC9A9, SMAD2, SMAD3, SMAD6, SMCR8, SMOC1, SNAI2, SNPH, SNX29, SNX9, SOD2, SOX12, SP3, SPCS3, SPDL1, SPEG, SPEN, SPHK1, SPOCD1, SPOCK1, SPPL2A, SPRING1, SPRYD3, SPSB1, SPTBN5, SQOR, SQSTM1, SRGAP2, SRGN, SSH1, ST3GAL4, ST6GALNAC6, STARD13, STAT5A, STC1, STC2, STK38L, STX1A, SUSD2, SYDE2, SYNE2, SYNJ2, TAB3, TANK, TAP1, TAPBP, TAS2R3, TBC1D19, TBC1D2, TBC1D25, TBC1D3D, TBC1D8, TBPL1, TBX18, TCHP, TCP11L2, TES, TFAP2A, TGFB2, TGM2, THOC3, THRA, THRAP3, TICAM1, TIFA, TIPARP, TLE3, TLR2, TMEM156, TMEM184B, TMEM200A, TMEM201, TMPRSS15, TMUB1, TNF, TNFAIP1, TNFAIP2, TNFAIP3, TNFAIP6, TNFAIP8, TNFRSF10B, TNFRSF12A, TNFRSF9, TNIP1, TNK2, TOE1, TONSL, TOX2, TP53BP2, TPM1, TPM4, TPRA1, TRAF1, TRIB3, TRIM25, TRIM56, TRIM8, TRIO, TRMT11, TSC22D1, TSHZ3, TTPA, TUBA4A, TUFT1, TWIST1, TXNRD1, UBE2T, UBE2Z, UBTF, UGCG, UHRF1, UNG, UPP1, USF1, USP43, UXS1, VAT1, VDR, VGLL3, VIPR1, WBP2, WDR11, WDR17, WDR37, WNT3, WNT5A, WNT7B, WTAP, XRCC3, YIPF5, YJEFN3, YPEL2, ZBTB18, ZBTB47, ZBTB7B, ZC3HAV1, ZFHX3, ZFP69, ZFP91, ZMIZ1, ZNF24, ZNF367, ZNF395, ZNF436, ZNF469, ZNF488, ZNF616, ZNF791, ZNFX1, ZNG1F
Column: Table1.xlsx-Table_S2-Unnamed_12

Paper: PMC11402903 (part 2 of 2)
